Source: Rummagene, which extracts columns of genes from supplementary tables. Genes are given as human symbols even where the study used another organism, and not in the table's order.

Genes (14): HERC6 IL6 GBP1 PARP9 IFI44L IFI44 SAMD9L IL18 IFIT1 GBP2 PLSCR1 RIGI GAPDH IFI16
Column: fimmu-14-1135753.nxml--Gene_name
Caption: Based on the degree in Cytoscape, DDX58 was identified as the HUB gene ( **Table 3**)  Topological analysis results by degree—The third Protein-protein interaction networks in MCODE analysisDDX58GBP1IFI16PARP9IFI44GBP2IFIT1IFI44LSAMD9LPLSCR1HERC6

Genes (11): IFI44L RIGI HERC6 IFI44 GBP2 IFIT1 SAMD9L IFI16 PARP9 GBP1 PLSCR1
Column: fimmu-14-1135753.nxml--Gene_names

Paper: PMC10073560
